Gene lists read by software from the paper's tables and supplementary files (Rummagene). Names were converted to human gene symbols, whatever the organism studied; row order is not kept.

Genes (17): AKT1, BECN1, CD63, CD9, CDH1, CDH2, DOC2B, GAPDH, MAP1LC3B, MFN1, MT-CO2, PDK3, SIRT3, SNAI1, SNAI2, TFAM, VIM
Column: 12964_2025_Article_2218.nxml-Table_1-Antibody_Name

Paper: PMC12048960
